Paper: PMC13791022
Gene lists read by software from the paper's tables and supplementary files (Rummagene). Names were converted to human gene symbols, whatever the organism studied; row order is not kept.

Column: v1.xml-TABLE_1-Lesion_and_histology
Genes (13): TP53 RB1 INHBA PAX5 APC PIK3CG KMT2D EGFR H3-3A KEAP1 PIK3C2G PTPRT JAK2
